Source: Rummagene, which extracts columns of genes from supplementary tables. Genes are given as human symbols even where the study used another organism, and not in the table's order.

Genes (17): CCNB1 AURKB CDCA8 BIRC5 CDK1 CCNB2 PLK1 CCNA2 CDC20 CENPE KIF11 NDC80 MAD2L1 BUB1 CENPF TOP2A KIF2C
Column: fmolb-08-653805.nxml--Gene_Symbol; Table2.DOCX-0-Gene_Symbol
Caption: degrees>60. 17 hub genes are all up-regulated genes, which are displayed (Figure 3C). Moreover, **Table 3**  Functional roles of all hub genes with degrees>60CDK1CDC20CCNB1CCNB2CCNA2BUB1AURKBPLK1MAD2L1CDCA8KIF11KIF2CNDC80BIRC5CENPETOP2ACENPF

Paper: PMC8292837
